Paper: PMC10713618
Gene lists read by software from the paper's tables and supplementary files (Rummagene). Names were converted to human gene symbols, whatever the organism studied; row order is not kept.

Column: 41598_2023_Article_49379.nxml--Gene_type
Caption: THEM6 and the tumor immune microenvironment. In Fig. 10A, we used ssGSEA to analyze **2**  Correlations between THEM6 and gene markers of immune cells in BRCACorB cellCD38CD8+ T cellCD8BTfhICOSBCL6Th1IL27RATh2STAT6GATA3Th9IRF4Th17IL23RRORCSTAT3Th22AHRTregCCR8T cell exhaustionLAG3CTLA4MacrophageITGAMM1CD86CD80M2CD163TAMMonocyteFCGR3BNKNCAM1KIR3DL1CD7NeutrophilDCTHBDCLEC9ABregCD5
Genes (28): AHR, BCL6, CCR8, CD163, CD38, CD5, CD7, CD80, CD86, CD8B, CLEC9A, CTLA4, DCX, FCGR3B, GATA3, ICOS, IL23R, IL27RA, IRF4, ITGAM, KIR3DL1, LAG3, NCAM1, RORC, STAT3, STAT6, STIM1, THBD

Column: 41598_2023_49379_MOESM1_ESM.csv--DEGs
Caption: the information of these 64 genes in the TCGA-BRCA dataset (Fig. 1C) (Supplementary file **S1**)  Supplementary Information 1
Genes (532): ABCA3, ABLIM3, ABRACL, ACCS, ACTG2, ADAMTS1, ADH1B, ADIPOQ, ADRA2A, AGR2, AGR3, AGTR1, AK5, ALDH1B1, ALDH1L1, ALYREF, AMIGO2, AMOTL1, ANKDD1A, ANKRD29, ANKRD30A, ANKRD35, ANLN, ANPEP, ANXA9, AOC3, AP1AR, AP1S1, APCDD1, APOD, ARHGAP6, ARHGEF37, ARID5A, ARPC5, ASPH, ASPM, ASPNAT, ATG12, ATP1A2, AURKA, AZGP1, BBOX1, BCL2A1, BCL2L12, BEX2, BHLHE22, BHLHE40, BIN1, BLVRA, BOC, BRI3BP, BSG, BZW1, C1S, C1orf115, C1orf226, C1orf56, C5orf24, C5orf46, CA12, CA2, CALU, CAP2, CAPN6, CAPN8, CASQ2, CAV2, CBX4, CCDC3, CCDC69, CCDC8, CCL18, CCL2, CCL21, CCNB2, CD24, CD248, CD300LG, CD37, CD46, CDC42EP5, CDCA3, CDK16, CDKN1C, CDKN2C, CDKN3, CEACAM6, CENPN, CENPW, CFL1, CGN, CHL1, CHST11, CIART, CITED1, CITED2, CKS2, CLCN3, CLDN3, CLDN8, CNN1, CNPY3, COG2, COL10A1, COL14A1, COL5A3, COL6A6, CORO2A, COXFA4L3, CP, CPXM1, CREBL2, CRISPLD1, CRY2, CRYAB, CSNK1A1, CTPS1, CTSZ, CUEDC1, CX3CL1, CXCL10, CXCL9, CXCR4, CYBB, CYYR1, DAAM2, DAPK2, DBF4, DCLK1, DCPS, DDA1, DDX39A, DEFB1, DENND2A, DESI1, DGUOK, DLG3, DMD, DMTN, DNAJA4, DNPH1, DONSON, DUSP5, EDEM3, EFEMP1, EFEMP2, EIF4E3, ELMOD2, ENPP2, EPHB3, EPSTI1, ESR1, EVA1C, EXOC2, FAM107A, FAXDC2, FBLIM1, FBXO5, FDCSP, FGFR3, FLAD1, FMO1, FMO2, FMOD, FNDC1, FOLR1, FOLR2, FOXC1, FSIP1, FXYD6, FZD4, G3BP2, GABRP, GALNT10, GALNT16, GAS2L3, GAS6, GCNT1, GFPT2, GFRA1, GGH, GIMAP7, GINS1, GJB2, GMDS, GNAI1, GPC4, GPM6B, GPR160, GPSM2, GPX3, GPX7, GRB2, GSN, GSR, GSTM2, GSTM5, GYPC, HEY2, HMGB3, HOXA7, HOXD8, HPCAL1, HRCT1, HSPA12A, HSPB2, HSPB7, ICAM2, ID4, IER5L, IFFO2, IFI44, IFI44L, IFI6, IFIT2, IGFBP6, IGSF10, IL17RD, IL1RN, IL4I1, IL6ST, IRS1, IRX1, ISLR, ITGB2, ITGB4, ITM2A, JAG2, KANK4, KCNJ2, KIF2C, KIFC2, KLHL12, KLHL13, KLHL21, KMO, KNSTRN, KRT14, KRT15, KRT5, LAGE3, LAMA2, LAMB3, LAMC2, LAMP5, LAPTM4B, LAPTM5, LARP4B, LARP6, LCP1, LEO1, LEP, LGALS12, LIMS2, LPL, LPXN, LRG1, LRRC17, LSM2, LSM4, LTF, LY6K, LYVE1, LYZ, MAD2L1, MAMDC2, MAOA, MAP2K4, MAP9, MCM2, MCM4, MDK, ME2, MEIS2, MELK, MESP1, MEST, MEX3A, MFAP2, MIA, MID1, MLPH, MLXIPL, MME, MMP14, MMP3, MR1, MRC1, MRPS30, MS4A4A, MSANTD3, MSRA, MSX1, MT1M, MTPAP, MTUS1, MUCL1, MYBL2, MYL9, NAT1, NDC80, NDRG2, NES, NFKB2, NMB, NOSTRIN, NOVA1, NPL, NPR2, NPR3, NPY1R, NR2F1, NR2F2, NRN1, NTN4, NVL, OAS1, OAS2, OGN, OPN3, OSR1, P2RX4, P2RY14, PAPLN, PAQR4, PAXIP1, PBX1, PBX3, PCDH18, PCDH19, PCOLCE2, PDAP1, PDE4A, PDE9A, PDGFD, PDK4, PDLIM4, PEG3, PHYHD1, PID1, PIGO, PIP, PKDCC, PKIB, PKMYT1, PKP3, PLA2G7, PLAC9, PLAGL1, PLAT, PLAUR, PLEKHF2, PLIN4, PLS1, PMAIP1, PNO1, PNPT1, POLR1C, PPL, PPP1R14A, PPP1R16B, PRC1, PRELP, PRICKLE2, PRLR, PROM1, PROS1, PRPF31, PRR15, PRR15L, PRRC1, PSAT1, PSD3, PTP4A3, PTTG1, PTX3, PUS7, QKI, RAB11FIP1, RAB23, RAB26, RAC2, RAD54B, RANGAP1, RAPGEF3, RARRES2, RASIP1, RASL12, RBP7, RDH10, REEP1, REEP6, RELN, RFC2, RFC4, RGMA, RGS4, RHOB, RHOH, RMI1, RMI2, RNASEH2A, RND1, RNF126, RNF150, RNF19B, ROBO3, RPP40, RRAS2, RRBP1, RRM2, RSAD2, RSPO3, RTN1, RTP4, RUSC2, S100A1, S100A8, SCGB1D2, SCGB2A2, SCN4B, SCNN1A, SCOC, SDC2, SDR16C5, SERPINA3, SERPINE1, SETBP1, SFRP1, SGCG, SH3BGRL, SIAH2, SLAMF7, SLAMF8, SLC12A2, SLC25A32, SLC25A39, SLC2A10, SLC35D1, SLC38A1, SLC39A4, SLC39A6, SLC7A5, SLPI, SMG9, SNCAIP, SOBP, SORD, SOSTDC1, SPARCL1, SPATC1L, SPRED2, SPRY2, SRPK1, SRPX, STC2, STEAP2, STEAP4, STK38, STXBP1, SULF1, SUSD3, SUV39H2, SYNCRIP, SYNM, SYNPO2, SYTL2, TBCC, TCF7L1, TESC, TF, TFAP2B, TFF1, TFF3, TGFBR3, TIMP4, TINAGL1, TK1, TLE3, TLE4, TM9SF1, TMEM100, TMEM101, TMEM132C, TMEM200B, TMEM220, TMEM245, TMEM64, TMOD1, TNFRSF12A, TNFSF13B, TNN, TPM2, TPM4, TPX2, TRIM29, TRIM68, TRIP11, TRIP13, TSPAN1, TSPAN31, TTYH3, TWIST1, TYMS, UBE2C, UBE2S, UBE2T, UBR7, USP18, VIPR1, VIT, VPS72, VRK2, VWA5A, WDR5, WIF1, WTIP, XPO5, YDJC, YIF1B, YIPF6, ZBTB20, ZCCHC10, ZCCHC24, ZMAT1, ZNF146, ZNF281, ZNF322, ZNF395, ZNF423, ZNF462, ZNF677

Column: 41598_2023_49379_MOESM1_ESM.csv--Lipid_metabolism-related_genes
Caption: the information of these 64 genes in the TCGA-BRCA dataset (Fig. 1C) (Supplementary file **S1**)  Supplementary Information 1
Genes (1222): A2M, AAAS, AACS, ABCA1, ABCA4, ABCB1, ABCB11, ABCB4, ABCC1, ABCC2, ABCC3, ABCD1, ABHD3, ABHD4, ABHD5, ABL2, ACAA1, ACAA2, ACACA, ACAD10, ACAD11, ACADL, ACADM, ACADS, ACADVL, ACAT1, ACAT2, ACBD4, ACBD5, ACBD6, ACBD7, ACER1, ACER2, ACER3, ACHE, ACLY, ACOT1, ACOT11, ACOT12, ACOT13, ACOT2, ACOT4, ACOT6, ACOT8, ACOT9, ACOX1, ACOX2, ACOX3, ACOXL, ACP6, ACSBG1, ACSBG2, ACSF2, ACSF3, ACSL1, ACSL3, ACSL4, ACSL6, ACSM3, ACSM6, ACSS3, ACTG1, ACTN1, ACTN4, ACVR1B, ADA, ADAM17, ADCY2, ADK, ADPGK, AGK, AGMO, AGPAT1, AGPAT2, AGPAT3, AGPAT4, AGPAT5, AGPS, AGT, AHR, AKR1B1, AKR1B15, AKR1C1, AKR1C2, AKR1C4, AKR1D1, AKT1, AKT3, ALAS1, ALB, ALDH3A2, ALDH3B1, ALDOA, ALDOB, ALK, ALOX12, ALOX12B, ALOX15, ALOX15B, ALOX5, ALOX5AP, ALOXE3, ALPI, AMACR, ANAPC11, ANKRD1, APC, APOA1, APOA2, APOA5, APP, APPL1, AR, ARAF, AREG, ARF1, ARF3, ARNT, ARRB2, ARSA, ARSB, ARSF, ARSG, ARSH, ARSI, ARSJ, ARSK, ARSL, ARV1, ASAH2, ATF2, ATF4, AWAT1, AWAT2, AXIN1, B2M, B3GALNT1, B4GALNT1, BAAT, BACE1, BAD, BAX, BCHE, BCL10, BCL2L1, BCR, BDH1, BDH2, BDNF, BIRC2, BIRC3, BIRC5, BLNK, BMAL1, BMP2, BMX, BPGM, BRAF, BTC, BTRC, BUB1, C5AR1, CAB39, CACYBP, CAMK2A, CAMK2G, CANX, CAPN1, CARD11, CARM1, CASP10, CASP3, CASP6, CASP9, CAV1, CBL, CBR1, CBR4, CCL5, CCNA1, CCNA2, CCNC, CCND1, CCND2, CCND3, CCNE1, CD19, CD247, CD276, CD36, CD38, CD3D, CD3E, CD3G, CD4, CD55, CD74, CD80, CD82, CD86, CDC34, CDC42, CDC45, CDC6, CDH1, CDIPT, CDK19, CDK2, CDK4, CDK6, CDK8, CDKN1A, CDKN1B, CDKN2B, CDS1, CDS2, CEBPB, CEPT1, CERK, CERS1, CERS2, CERS3, CERS4, CERS5, CERS6, CERT1, CGA, CH25H, CHAT, CHD9, CHKA, CHKB, CHPT1, CHUK, CIDEA, CLOCK, CLTC, COL4A6, CPNE1, CPNE3, CPNE6, CPNE7, CPT1A, CPT1B, CPT2, CPTP, CRAT, CREB1, CREB3, CREB3L4, CREBBP, CRK, CRKL, CRLS1, CROT, CSF1R, CSF2, CSF2RA, CSK, CSNK1D, CSNK1E, CSNK1G2, CSNK2A1, CSNK2A2, CSNK2B, CTLA4, CTNNA1, CTNNA3, CTNNB1, CTSA, CTTN, CUBN, CUL1, CXCR5, CYCS, CYP11A1, CYP11B1, CYP11B2, CYP17A1, CYP19A1, CYP1A1, CYP1A2, CYP1B1, CYP21A2, CYP24A1, CYP27A1, CYP27B1, CYP2C19, CYP2C8, CYP2C9, CYP2D6, CYP2E1, CYP2J2, CYP2R1, CYP2U1, CYP39A1, CYP3A4, CYP46A1, CYP4A11, CYP4A22, CYP4B1, CYP4F11, CYP4F2, CYP4F22, CYP4F3, CYP4F8, CYP51A1, CYP7A1, CYP7B1, CYP8B1, DAAM1, DAPK1, DAXX, DBI, DDHD1, DDHD2, DECR1, DECR2, DEGS1, DEGS2, DFFA, DGAT1, DGAT2L6, DGKA, DHCR24, DHRS7B, DKK1, DLG1, DOCK2, DPEP1, DPEP2, DPEP3, DUSP1, DUSP4, DUSP9, DVL1, E2F1, E2F2, E2F3, E2F4, EBP, ECHS1, ECI1, ECI2, ECSIT, EGF, EGFR, EHHADH, EIF4EBP1, ELK1, ELOVL1, ELOVL2, ELOVL3, ELOVL4, ELOVL5, ELOVL6, ELOVL7, ENAH, ENO1, ENO3, ENPP6, ENPP7, EP300, EPAS1, EPHX2, ERBB3, ERN1, ESRRA, ESYT1, ESYT2, ESYT3, ETNK1, ETNK2, ETNPPL, ETS1, EVL, EZR, F11R, F12, F2, F2R, F3, F7, F8, FA2H, FAAH, FAAH2, FABP1, FABP12, FABP2, FABP3, FABP4, FABP5, FABP6, FABP7, FABP9, FADD, FADS1, FADS2, FAM120B, FAR1, FAR2, FAS, FASLG, FASN, FBP1, FBP2, FBXW11, FCGR1A, FCGR3A, FDFT1, FDPS, FDX1, FDX2, FDXR, FGA, FGF1, FGF10, FGF23, FGF8, FGFR1, FGFR2, FGFR4, FGG, FHL2, FIG4, FITM1, FITM2, FLNA, FLT1, FLT3LG, FN1, FOS, FOXO1, FOXO3, FOXQ1, FYB1, FYN, FZD5, G0S2, G6PC1, G6PC2, G6PC3, GAB1, GADD45A, GALC, GAPDH, GBA1, GBA2, GC, GCK, GCKR, GDE1, GDPD1, GDPD3, GGPS1, GGT1, GGT5, GK, GK2, GK3, GLA, GLB1, GLB1L, GLI1, GLI3, GLIPR1, GLTP, GM2A, GNAI2, GNAS, GNB5, GNG11, GNG7, GNPAT, GNPDA1, GNPDA2, GOT1, GOT2, GP1BA, GPAT2, GPAT3, GPAT4, GPCPD1, GPD1L, GPD2, GPI, GPS2, GPX1, GPX2, GPX4, GRAP2, GRIN2B, GRM5, GSK3B, GSTM4, GSTP1, GUK1, HACD1, HACD2, HACD3, HACD4, HACL1, HADH, HADHA, HADHB, HAO2, HAVCR2, HCK, HCLS1, HDAC1, HDAC2, HDAC3, HELZ2, HEXA, HEXB, HGF, HIF1A, HILPDA, HIP1, HK1, HK2, HLA-DPA1, HLA-DPB1, HLA-DQA1, HLA-DQA2, HLA-DQB1, HLA-DQB2, HLA-DRA, HLA-DRB1, HLA-DRB3, HLA-DRB4, HLA-DRB5, HMGCL, HMGCLL1, HMGCR, HMGCS1, HMGCS2, HNF4A, HPGD, HPGDS, HRAS, HRH1, HSD11B1, HSD11B2, HSD17B1, HSD17B11, HSD17B12, HSD17B13, HSD17B14, HSD17B2, HSD17B3, HSD17B4, HSD17B7, HSD17B8, HSD3B1, HSD3B2, HSD3B7, HSP90AB1, HSPA1B, HSPA1L, HSPB1, HTD2, IDI1, IDI2, IGF1R, IKBKB, IKBKG, IL10, IL1A, IL1B, IL1R2, IL21, IL6, IL7R, INHBB, INPP4A, INPP4B, INPP5D, INPP5E, INPP5F, INPP5J, INPP5K, INPPL1, INSIG1, INSIG2, ITK, ITPA, JUN, JUP, KDSR, KITLG, KLK3, KLK6, KPNB1, LAMA4, LAMA5, LAMC1, LAT, LBR, LCK, LCLAT1, LDLRAP1, LGMN, LHB, LIPH, LIPI, LPCAT1, LPCAT2, LPCAT3, LPCAT4, LPIN1, LPIN2, LPIN3, LRRK2, LSS, LTA4H, LTC4S, MALT1, MAP2K3, MAP2K5, MAP2K6, MAP2K7, MAP3K1, MAP3K11, MAP3K14, MAP3K3, MAP3K4, MAP3K5, MAP3K7, MAPK1, MAPK11, MAPK12, MAPK13, MAPK14, MAPK3, MAPK8, MAPKAPK2, MAPKAPK3, MAPKAPK5, MARCHF7, MAX, MBOAT1, MBOAT2, MBOAT7, MBTPS1, MBTPS2, MCAT, MCEE, MDH1, MDH2, MDM2, ME1, MECR, MED1, MED10, MED11, MED12, MED13, MED13L, MED14, MED15, MED16, MED17, MED18, MED19, MED20, MED21, MED22, MED23, MED24, MED25, MED26, MED27, MED28, MED29, MED30, MED31, MED4, MED6, MED7, MED8, MED9, MET, MFSD2A, MGLL, MID1IP1, MIGA1, MIGA2, MKNK1, MLH1, MLYCD, MMAA, MMP1, MMP13, MMP2, MMP7, MMUT, MOGAT1, MOGAT2, MOGAT3, MORC2, MSH6, MSMO1, MTF1, MTM1, MTMR1, MTMR10, MTMR12, MTMR14, MTMR2, MTMR3, MTMR4, MTMR6, MTMR7, MTMR8, MTMR9, MTOR, MVD, MVK, MYLK, NCOA1, NCOA2, NCOA3, NCOA6, NCOR1, NCOR2, NDC1, NDUFAB1, NEFL, NEU1, NEU2, NEU3, NEU4, NFATC4, NFKB1, NFKBIA, NFKBIB, NFYA, NFYB, NFYC, NGFR, NME1, NME2, NOS3, NPAS2, NR1D1, NR1H2, NR1H4, NR4A1, NRF1, NT5C2, NTF4, NTRK2, NUAK1, NUDT19, NUDT7, NUP107, NUP133, NUP153, NUP155, NUP160, NUP188, NUP205, NUP210, NUP214, NUP37, NUP43, NUP62, NUP85, NUP88, NUP93, OCRL, OLAH, ORMDL1, ORMDL2, ORMDL3, OSBP, OSBPL10, OSBPL1A, OSBPL2, OSBPL3, OSBPL5, OSBPL6, OSBPL7, OSBPL8, OSBPL9, OSM, OSMR, OXCT1, OXCT2, PAG1, PAK1, PAK2, PARD3, PC, PCCA, PCCB, PCK1, PCK2, PCTP, PCYT1A, PCYT1B, PCYT2, PDGFRA, PDGFRB, PDPK1, PECAM1, PECR, PEDS1-UBE2V1, PEMT, PEX11A, PFKFB1, PFKFB2, PFKFB3, PFKFB4, PFKL, PFKM, PFKP, PGAM2, PGF, PGK1, PGP, PGS1, PHOSPHO1, PHYH, PI4K2A, PI4K2B, PI4KA, PI4KB, PIAS1, PIAS4, PIK3C2A, PIK3C2B, PIK3C2G, PIK3C3, PIK3CA, PIK3CB, PIK3CD, PIK3CG, PIK3R2, PIK3R3, PIK3R4, PIK3R5, PIK3R6, PIKFYVE, PIP4K2A, PIP4K2B, PIP4K2C, PIP4P1, PIP5K1A, PIP5K1B, PIP5K1C, PISD, PITPNB, PITPNM1, PITPNM2, PITPNM3, PITX2, PKLR, PKM, PLA1A, PLA2G10, PLA2G12A, PLA2G15, PLA2G1B, PLA2G2A, PLA2G2D, PLA2G2E, PLA2G2F, PLA2G3, PLA2G4A, PLA2G4B, PLA2G4C, PLA2G4D, PLA2G4E, PLA2G4F, PLA2G5, PLA2G6, PLA2R1, PLAAT1, PLAAT2, PLAAT3, PLAAT4, PLAAT5, PLB1, PLBD1, PLCG1, PLCG2, PLD1, PLD2, PLD3, PLD4, PLD6, PLEKHA1, PLEKHA2, PLEKHA3, PLEKHA5, PLEKHA6, PLEKHA8, PLIN2, PLIN3, PLPP1, PLPP2, PLPP3, PLPP6, PML, PMVK, PNPLA2, PNPLA3, PNPLA4, PNPLA5, PNPLA6, PNPLA7, PNPLA8, POM121, POMC, PON1, PON2, PON3, PPARA, PPARD, PPARG, PPARGC1A, PPARGC1B, PPM1A, PPM1B, PPM1L, PPP1CA, PPP1CB, PPP1CC, PPP2CA, PPP2CB, PPP2R1A, PPP2R1B, PPP2R5C, PPT1, PPT2, PRKAA2, PRKAB2, PRKACA, PRKACB, PRKACG, PRKAG2, PRKCA, PRKCB, PRKCD, PRKCQ, PRKCZ, PRKD1, PRKD2, PRKD3, PRKN, PRXL2B, PSAP, PSMA1, PSMA2, PSMA3, PSMA4, PSMA5, PSMA6, PSMA7, PSMA8, PSMB1, PSMB10, PSMB2, PSMB3, PSMB4, PSMB5, PSMB6, PSMB7, PSMB8, PSMB9, PSMC1, PSMC2, PSMC3, PSMC4, PSMC5, PSMC6, PSMD1, PSMD10, PSMD11, PSMD12, PSMD13, PSMD14, PSMD2, PSMD3, PSMD4, PSMD5, PSMD6, PSMD7, PSMD8, PSMD9, PSME1, PSME2, PSME3, PSMF1, PTDSS1, PTDSS2, PTEN, PTGES, PTGES2, PTGES3, PTGR2, PTGS1, PTGS2, PTK2, PTK2B, PTPMT1, PTPN11, PTPN13, PTPN22, PTPN7, PTPRC, PXN, RAB14, RAB4A, RAB5A, RAD51, RAF1, RALA, RALBP1, RALGDS, RAN, RANBP2, RAP1A, RASGRP4, RELA, RELB, RET, RGS1, RHOA, RICTOR, RORA, RPS27A, RPS6KA3, RPS6KA5, RPS6KB1, RUFY1, RUNX1, RUNX1T1, RUVBL1, RXRA, RXRB, SACM1L, SAMD8, SBF1, SBF2, SC5D, SCAP, SCD, SCD5, SCP2, SEC13, SEC23A, SEC24A, SEC24B, SEC24C, SEC24D, SEH1L, SELENOI, SEM1, SERPINA6, SGMS1, SGMS2, SGPL1, SGPP1, SGPP2, SIAH1, SIN3A, SIN3B, SKP1, SKP2, SLC10A1, SLC10A2, SLC22A5, SLC25A1, SLC25A10, SLC25A11, SLC25A12, SLC25A13, SLC25A17, SLC25A20, SLC27A1, SLC27A2, SLC27A3, SLC27A5, SLC28A3, SLC29A3, SLC37A1, SLC37A4, SLC44A1, SLC44A2, SLC44A3, SLC44A5, SLC51A, SLC51B, SLCO1A2, SLCO1B1, SLCO1B3, SMAD1, SMAD2, SMAD3, SMAD4, SMARCD3, SMPD1, SMPD2, SMPD3, SMPD4, SMURF1, SNCA, SOS1, SP1, SPHK1, SPHK2, SPNS2, SPP1, SPTLC1, SPTLC3, SPTSSA, SPTSSB, SQLE, SRC, SRD5A1, SRD5A2, SRD5A3, SREBF1, SREBF2, SSTR2, STAR, STARD3, STARD3NL, STARD4, STARD5, STARD6, STARD7, STAT1, STAT3, STAT5B, STK11, STK3, STK4, STRADA, STS, SUFU, SULT2A1, SUMF1, SUMF2, SUMO2, SYK, SYNJ1, SYNJ2, TAB1, TAB2, TAFAZZIN, TAOK2, TBL1X, TBL1XR1, TBXAS1, TECR, TECRL, TGFA, TGFB1, TGFB2, TGS1, THEM4, THEM5, THRAP3, THRSP, TIAM2, TIPE1, TIPE2, TIPE3, TM7SF2, TMEM86B, TNF, TNFAIP8, TNFRSF1A, TNFSF12, TP53, TPI1, TPR, TPTE, TPTE2, TRAF1, TRAF2, TRAF3, TRAF4, TRAF5, TRAF6, TRIB3, TSPO, TSPOAP1, TTR, TXNRD1, UBA52, UBB, UBC, UBE2D1, UBE2D2, UBE2I, UBE2N, UBE2V1, UGT1A3, UGT1A9, UGT2B17, UGT2B7, UGT8, UNC5C, UPF1, VAC14, VAPA, VAPB, VASP, VDR, VEGFA, VEGFB, WAS, WEE1, WNT5A, XIAP, ZAP70

Column: 41598_2023_49379_MOESM1_ESM.csv--DEGs_Lipid_metabolism-related_genes
Caption: the information of these 64 genes in the TCGA-BRCA dataset (Fig. 1C) (Supplementary file **S1**)  Supplementary Information 1
Genes (64): ACACB, ACOT7, ACSL5, ACVR1C, AKR1C3, ALDH3B2, ALDOC, ANGPTL4, ARNT2, ARSD, ASAH1, BID, BUB1B, CALR, CCNB1, CDC20, CDK1, CFLAR, CIDEC, DGAT2, DHCR7, ENO2, ERBB2, GDPD5, GHR, GPAM, GPD1, GRHL1, ICAM1, KIT, LCP2, LIPE, LPGAT1, LRP2, MAPK9, MMP9, MSH2, NCK1, NLK, NR1H3, NSDHL, OCLN, PDGFA, PIK3R1, PLEKHA4, PLIN1, PNP, PTGDS, PTGIS, PTGR1, RARA, RGL1, RIPK2, SAR1B, SLC29A1, SLC44A4, SOD3, SPTLC2, STARD10, STAT5A, THEM6, TNFRSF21, UGCG, ZBTB16
